Source: Rummagene, which extracts columns of genes from supplementary tables. Genes are given as human symbols even where the study used another organism, and not in the table's order.

Genes (15): ARID1A BRCA1 BRCA2 CDK12 KIT KMT2C KRAS MET MSH3 NF1 NOTCH1 RAF1 TERT TP53 TP53BP1
Column: 13045_2020_844_MOESM10_ESM.xlsx-All_OvarianDriveGene-Gene_refGene; 13045_2020_844_MOESM10_ESM.xlsx-All_OvarianDriveGeneFraction-Gene
Caption: and DDR genes mutation information of the nine patients is provided in Additional file **10**  Additional file 10: Table S5. Ovarian cancer driven genes and DDR related genes mutation information of 9 PDX samples

Genes (20): BRCA1 BRCA2 EME2 EXO1 FANCC FANCI LIG1 MSH3 PARP1 PMS1 PNKP POLN POLQ REV1 RIF1 RTEL1 SHPRH TP53BP1 UIMC1 XRCC4
Column: 13045_2020_844_MOESM10_ESM.xlsx-DDR_genes-Gene_refGene

Paper: PMC6995078
